Paper: PMC9997668
Gene lists read by software from the paper's tables and supplementary files (Rummagene). Names were converted to human gene symbols, whatever the organism studied; row order is not kept.

Column: v1.xml-TABLE_3-Dataset
Genes (5): C2, C3, C4A, C5, C6
